Paper: PMC9986671 (part 10 of 57)
Source: Rummagene, which extracts columns of genes from supplementary tables. Genes are given as human symbols even where the study used another organism, and not in the table's order.

Column: 41598_2023_30892_MOESM3_ESM.xlsx-GSE5281-Unnamed_448
Caption: infection (Fig. 1a and Supplementary 1). Pathway Analysis of upregulated genes showed AGE-RAGE and p5**3**  Supplementary Information 3
Genes (33): ACSF3 ADCY5 AP3M2 ARPC1B BRAT1 BRD9 CLIC4 CNIH3 CNOT4 DIP2B DMAP1 EEF1D EZR GTPBP8 HGSNAT KBTBD7 M6PR MANF PHB1 RAB18 RAB1A SELENOT SYNE1 TNPO2 TPP1 TUBB4B UBR4 USP10 VEZT VPS25 VRK1 WDR54 ZDHHC16

Column: 41598_2023_30892_MOESM3_ESM.xlsx-GSE5281-Unnamed_449
Caption: infection (Fig. 1a and Supplementary 1). Pathway Analysis of upregulated genes showed AGE-RAGE and p5**3**  Supplementary Information 3
Genes (34): ACBD6 ARMC8 BICRA BRD8 CCDC88A CDK5 CEBPB CHURC1-FNTB CSTF2 FAF2 FAM91A1 HSPBP1 KBTBD8 LSS MVK NFATC4 NFIA NUP54 PIP4K2C PNKP POLR2C POLR3H RAB5A SCPEP1 SELENOW SERINC5 SLC2A9 TCERG1 TM9SF3 TRAPPC9 UBR5 VIRMA VPS28 ZCCHC2

Column: 41598_2023_30892_MOESM3_ESM.xlsx-GSE5281-Unnamed_450
Caption: infection (Fig. 1a and Supplementary 1). Pathway Analysis of upregulated genes showed AGE-RAGE and p5**3**  Supplementary Information 3
Genes (32): ACBD5 ARPC1A ATG14 ATP1A1 BCL6 BRAT1 CLEC1A COPE CPQ DVL2 EIF4G1 FCHSD2 FGD2 HDAC2 HNRNPL INTS14 LEMD3 MAN1B1 MAVS MPV17 NUP205 ORC4 PAAF1 RFWD3 RIOK3 RSBN1L SLC22A17 SLC3A2 SPPL2A STAG1 TOR1B TXN

Column: 41598_2023_30892_MOESM3_ESM.xlsx-GSE5281-Unnamed_451
Caption: infection (Fig. 1a and Supplementary 1). Pathway Analysis of upregulated genes showed AGE-RAGE and p5**3**  Supplementary Information 3
Genes (34): AIDA ATG13 CCDC51 CHM CNOT1 CWC27 DBI DDX20 EARS2 EHD2 FANCE GNPNAT1 HELQ HNRNPLL ILF2 MCM7 NXF1 OPA1 PCYOX1L PLEC PLEKHH3 RAB6A RBL1 RO60 RPS15 RPS15A SCPEP1 SLC35B3 THRA TRAM1 WASF2 WASHC5 YBEY ZNF394

Column: 41598_2023_30892_MOESM3_ESM.xlsx-GSE5281-Unnamed_452
Caption: infection (Fig. 1a and Supplementary 1). Pathway Analysis of upregulated genes showed AGE-RAGE and p5**3**  Supplementary Information 3
Genes (34): AHCTF1 ANAPC16 AVPI1 CDK13 CEBPD CNDP2 CNIH4 CPSF1 DOCK9 ELP2 FANCI GATD1 GTPBP1 HMGCS1 LAMTOR4 LSM4 MORF4L1 MYL12A NAGPA NFU1 PDXP PHACTR1 PITPNB PRMT5 PSMB10 RABEPK RBM22 RNF113A RPL14 SMG5 TOB2 UBR7 UGGT1 VPS18

Column: 41598_2023_30892_MOESM3_ESM.xlsx-GSE5281-Unnamed_453
Caption: infection (Fig. 1a and Supplementary 1). Pathway Analysis of upregulated genes showed AGE-RAGE and p5**3**  Supplementary Information 3
Genes (32): ARPC4-TTLL3 ATP1A1 CBX3 CERT1 CISD1 CLIC4 COA3 CPEB4 DDX28 DTYMK GGPS1 HEMK2 ILF3 KNSTRN MAP3K12 MFSD8 MYL12B NSFL1C ORC3 PARL PHF8 PRKDC PRKG1 RPS19 SLC17A6 SLC2A1 STRADA TRMT1 UFSP1 UGP2 WASHC3 WSB1

Column: 41598_2023_30892_MOESM3_ESM.xlsx-GSE5281-Unnamed_454
Caption: infection (Fig. 1a and Supplementary 1). Pathway Analysis of upregulated genes showed AGE-RAGE and p5**3**  Supplementary Information 3
Genes (33): DAZAP1 DBP DDN DDX27 DENND3 EIF2B3 EME2 FAM120B GANC GTF2H1 IRS2 KAT6B LANCL1 MAP2K5 MOB1A PDCD2L PIH1D1 PTBP1 RFC3 SC5D SCFD1 SERAC1 SLC40A1 SPAG7 SRRM2 TAF1D UBL5 UQCC1 ZDHHC13 ZDHHC24 ZNF133 ZNF391 ZNF530

Column: 41598_2023_30892_MOESM3_ESM.xlsx-GSE5281-Unnamed_455
Caption: infection (Fig. 1a and Supplementary 1). Pathway Analysis of upregulated genes showed AGE-RAGE and p5**3**  Supplementary Information 3
Genes (34): AP1M1 ATG12 C2CD5 CAND1 CBFA2T2 CHSY1 DNAAF1 DNAJC11 EDF1 EMC2 GOSR2 GPR158 IDH3G MAPK6 METTL15 MORF4L2 MTG2 MUC1 NANOS1 PDHB PDHX PECAM1 PHF20 PNN PODNL1 RBM7 REEP5 SLC2A3 TCEANC TTC9C VPS8 WRAP53 XPC ZNF526

Column: 41598_2023_30892_MOESM3_ESM.xlsx-GSE5281-Unnamed_456
Caption: infection (Fig. 1a and Supplementary 1). Pathway Analysis of upregulated genes showed AGE-RAGE and p5**3**  Supplementary Information 3
Genes (34): BMS1 CALCOCO2 CHSY1 CLTC COCH COG8 DCTN4 ELAVL1 EMC7 FANCI GABRA2 GTF2H3 H3C2 INTS14 JPT1 KDM2A M6PR MCM4 PLCL1 PRKCE PRKG1 RPS6KA5 SERAC1 SLC39A3 SLC44A1 SREK1IP1 STAMBP STPG1 TADA3 TAF1C UBL7 WDR62 WDR82 WIPI1

Column: 41598_2023_30892_MOESM3_ESM.xlsx-GSE5281-Unnamed_457
Caption: infection (Fig. 1a and Supplementary 1). Pathway Analysis of upregulated genes showed AGE-RAGE and p5**3**  Supplementary Information 3
Genes (34): ADNP ARMC9 ARPP19 BPGM CDADC1 CEP152 COG5 EMC9 FAF1 FANCF HK1 KANSL3 KDM2B MAPK1IP1L MXI1 NSL1 PGPEP1 PPP2R1A RAD51D RPS6KC1 TDRD7 TGFBRAP1 TLE4 TPP2 TRA2B TRAP1 TRAPPC1 UFSP2 VPS28 WBP4 WDR12 WDR37 WDR41 YTHDF1

Column: 41598_2023_30892_MOESM3_ESM.xlsx-GSE5281-Unnamed_458
Caption: infection (Fig. 1a and Supplementary 1). Pathway Analysis of upregulated genes showed AGE-RAGE and p5**3**  Supplementary Information 3
Genes (33): ALDOA ANAPC10 BLCAP CHPF2 CNOT8 DCTN3 DNAJC16 DNAJC3 EIF2B2 EXOC8 HECTD1 IL10RB KAT7 LMO4 LSR MTOR NAA25 NIF3L1 NLRC5 OLA1 PAGR1 PDSS1 REV1 RPS6KB2 SENP7 SLC7A6OS SNRPC TGS1 TLE3 TMEM50A TNPO2 WASHC4 ZNF398

Column: 41598_2023_30892_MOESM3_ESM.xlsx-GSE5281-Unnamed_459
Caption: infection (Fig. 1a and Supplementary 1). Pathway Analysis of upregulated genes showed AGE-RAGE and p5**3**  Supplementary Information 3
Genes (33): ACSF3 ADAT2 ANKHD1-EIF4EBP3 BTRC CKLF COA1 COA7 CSAD CSTF2T DROSHA DYRK1A ELMOD2 HDAC9 HES1 IQCH KCNAB1 LDHB LRPAP1 MAPRE2 NAA25 NFYB PKM POLR3A PTBP1 RAB24 RAB5A SNRPA TMEM107 TPK1 TPP2 ZCCHC8 ZMYM2 ZNF830

Column: 41598_2023_30892_MOESM3_ESM.xlsx-GSE5281-Unnamed_460
Caption: infection (Fig. 1a and Supplementary 1). Pathway Analysis of upregulated genes showed AGE-RAGE and p5**3**  Supplementary Information 3
Genes (31): BLOC1S6 BNIP1 BUB3 CCDC14 COQ4 CSNK1G2 F12 KLF5 LYST MAGEH1 MAPK6 NFYC NUP205 PDE4D PGD PLA2G12A PLRG1 PPP6C RBL2 RSL24D1 SLC35A5 SLC3A2 STXBP3 TERF2 TFDP2 THSD4 TRMT6 TUT7 WDR75 ZNF746 ZNF800

Column: 41598_2023_30892_MOESM3_ESM.xlsx-GSE5281-Unnamed_461
Caption: infection (Fig. 1a and Supplementary 1). Pathway Analysis of upregulated genes showed AGE-RAGE and p5**3**  Supplementary Information 3
Genes (33): ALMS1 ATG14 CLASP1 COQ10B COQ3 CSTF3 DTYMK EHMT1 ENOX2 ESCO1 FCHSD2 FKBP2 FLRT3 GATB HMGCR INIP KANSL3 M6PR PDCD6IP POLR1A POLR2L POLR3C PRKDC PTP4A1 PXK RPS28 SERINC5 TENT5A TMEM186 TMEM9 TSC22D4 WASHC3 ZNF771

Column: 41598_2023_30892_MOESM3_ESM.xlsx-GSE5281-Unnamed_462
Caption: infection (Fig. 1a and Supplementary 1). Pathway Analysis of upregulated genes showed AGE-RAGE and p5**3**  Supplementary Information 3
Genes (33): ARMC1 COG6 COPS3 COPZ1 CTDSP2 DIDO1 DRC2 FAM149B1 FKRP FOSB GNA12 GPX1 H4C8 KAT6B MCM7 MGAT5B MLH1 NMNAT2 NUP85 NVL PAXBP1 PKM PXN RBL1 RNF7 S100PBP SLC20A1 TIMM8A TNPO2 TRIM8 TSC22D2 TXN XPA

Column: 41598_2023_30892_MOESM3_ESM.xlsx-GSE5281-Unnamed_463
Caption: infection (Fig. 1a and Supplementary 1). Pathway Analysis of upregulated genes showed AGE-RAGE and p5**3**  Supplementary Information 3
Genes (34): ATF7IP BLCAP CAMSAP2 CCDC25 CCDC57 CLCN3 COG2 COMMD3-BMI1 DDAH2 DMWD DNAJB4 FXR1 GRHL1 ING4 KAT2B LAMTOR5 MCM7 NOS1AP NRBF2 PHACTR4 POLR1D POLR3K PSMD8 RNF13 RPS21 S1PR1 SKIC8 TCEAL8 TFEB TTC13 UBOX5 USP32 ZFP91 ZFYVE27

Column: 41598_2023_30892_MOESM3_ESM.xlsx-GSE5281-Unnamed_464
Caption: infection (Fig. 1a and Supplementary 1). Pathway Analysis of upregulated genes showed AGE-RAGE and p5**3**  Supplementary Information 3
Genes (34): ADPGK CAB39L CUX1 DAGLB ELAVL3 FCRLB GAS2L1 GTF2B HES1 HES6 HMOX2 KARS1 KAT6A MCM4 MCM8 METAP2 METTL17 MIMS1 PDP1 RABGEF1 RNF4 RSBN1L SCFD1 SLC35G1 SMOX SYNJ1 THRAP3 U2SURP UBA52 UBR4 WDR11 WIPI1 WTAP XPC

Column: 41598_2023_30892_MOESM3_ESM.xlsx-GSE5281-Unnamed_465
Caption: infection (Fig. 1a and Supplementary 1). Pathway Analysis of upregulated genes showed AGE-RAGE and p5**3**  Supplementary Information 3
Genes (34): ANAPC13 AP5M1 ARPP19 ATP6V0D1 BRK1 CEBPB COPS2 EMC3 FAF1 FIG4 GGPS1 ING5 LIMK2 LONRF1 MTFR1 NCKAP5L NSA2 PATL1 PGP PLK4 RBKS RETREG2 RNF5 RPL10A SNAPC5 SPCS2 STARD9 TAF13 TNRC6B TXNRD1 UBR2 UCHL5 WARS2 WDR3

Column: 41598_2023_30892_MOESM3_ESM.xlsx-GSE5281-Unnamed_466
Caption: infection (Fig. 1a and Supplementary 1). Pathway Analysis of upregulated genes showed AGE-RAGE and p5**3**  Supplementary Information 3
Genes (33): ADAM9 AGPAT4 ANAPC10 BZW1 CCDC47 COPS8 CPSF7 DCPS EEIG2 EXOC4 FBXL17 LMF1 MCM6 NAP1L1 NR6A1 ORC5 PDCD10 PDE4DIP PDXK POFUT4 POLE4 PSMD4 PTP4A2 RPUSD4 SEH1L SELENOI SLC8A3 SPPL3 TCIRG1 TMEM101 VEZT ZFP91 ZFYVE21

Column: 41598_2023_30892_MOESM3_ESM.xlsx-GSE5281-Unnamed_467
Caption: infection (Fig. 1a and Supplementary 1). Pathway Analysis of upregulated genes showed AGE-RAGE and p5**3**  Supplementary Information 3
Genes (34): ADH5 AMD1 AMFR ANKRD9 ARID3A CDC14A COPG2 CPSF6 CSTF1 CYTH2 DDHD1 DNAJC8 DTWD1 EFHD2 EMC9 EXOC3 HDAC4 IRF2BP1 MKLN1 MTG1 NRXN2 PHIP PSMD5 RAB24 RAB5A REXO2 RNASE4 RSPH3 SLC22A23 TCERG1 TPR TTC19 VPS26A ZNHIT1

Column: 41598_2023_30892_MOESM3_ESM.xlsx-GSE5281-Unnamed_468
Caption: infection (Fig. 1a and Supplementary 1). Pathway Analysis of upregulated genes showed AGE-RAGE and p5**3**  Supplementary Information 3
Genes (31): ABHD17B ANAPC11 ANXA6 BUD23 CSTF1 CYP4V2 DHRS7 EDC3 EML4 FBXL15 HELQ HINT3 KBTBD11 MPZL2 MUC1 PANK2 PLEKHH2 RANGAP1 RHOU RMDN3 RSL24D1 TLK1 TMEM203 TYW5 UFSP2 USF2 WASF1 WDR62 WEE1 ZNF304 ZNF512

Column: 41598_2023_30892_MOESM3_ESM.xlsx-GSE5281-Unnamed_469
Caption: infection (Fig. 1a and Supplementary 1). Pathway Analysis of upregulated genes showed AGE-RAGE and p5**3**  Supplementary Information 3
Genes (34): ADNP ARGLU1 ASXL1 CBLB CEP63 CPSF3 ERCC1 GNS HNRNPH3 JARID2 KLF2 LAMP1 LCORL MAP3K11 MSRB2 MTDH NR1D2 NUP42 PDE10A PLEKHH3 POGLUT2 POLR2J PRKAR1B RAB6A RANBP2 SND1 SOD1 TNPO3 TP53BP1 TRAF7 TYW1 UFSP1 USP30 ZER1

Column: 41598_2023_30892_MOESM3_ESM.xlsx-GSE5281-Unnamed_470
Caption: infection (Fig. 1a and Supplementary 1). Pathway Analysis of upregulated genes showed AGE-RAGE and p5**3**  Supplementary Information 3
Genes (30): ADSL CEP68 EXOC5 FOSB HDAC1 HDAC5 IDH1 MEX3C MPC2 MPHOSPH8 MTDH NOB1 NQO1 OSBPL8 P2RX4 PML PNN POLG PRKAR1A RALGDS RRP7A S100PBP SCAMP3 SEMA4A SLC20A1 SPOCK2 STRADA WEE1 WRAP73 ZNF770

Column: 41598_2023_30892_MOESM3_ESM.xlsx-GSE5281-Unnamed_471
Caption: infection (Fig. 1a and Supplementary 1). Pathway Analysis of upregulated genes showed AGE-RAGE and p5**3**  Supplementary Information 3
Genes (32): ANGPT1 CFL1 CHPF2 CLNS1A DGKG EIF2B1 ELL2 ENOX1 EXOC2 FKBP2 IDH2 M6PR MCM7 MEGF9 NDC1 NOL7 NTHL1 PLEKHH3 POLE3 POLR1A PPP3R1 RANBP3 REST RPS6KA5 RPS6KB2 SLC35E1 SLC35E3 TRA2B TSC22D2 TULP3 USP48 VAPB

Column: 41598_2023_30892_MOESM3_ESM.xlsx-GSE5281-Unnamed_472
Caption: infection (Fig. 1a and Supplementary 1). Pathway Analysis of upregulated genes showed AGE-RAGE and p5**3**  Supplementary Information 3
Genes (31): APOC1 BLOC1S2 BRD2 CBX1 CDIP1 CYRIA ERCC8 EXOC1 FLAD1 FSIP1 H2AX HMGN2 KLF6 LDHA MCM8 MSTO1 MTX2 NDUFA11 NOL9 NOTCH1 POLR1B RBBP4 SECISBP2L SYNJ1 SYNRG TNPO2 TPX2 TRA2A TXNRD1 WDR54 XPNPEP3

Column: 41598_2023_30892_MOESM3_ESM.xlsx-GSE5281-Unnamed_473
Caption: infection (Fig. 1a and Supplementary 1). Pathway Analysis of upregulated genes showed AGE-RAGE and p5**3**  Supplementary Information 3
Genes (32): ADCK5 ANKRD16 ARHGDIG B4GALT7 BCL6 CDC42BPA CHRM3 COA7 DNAJB9 DNMT3A DRG1 LCORL MSTO1 MXI1 MYNN NAA15 NBAS NIN NOL3 PAXBP1 PPP2R1A PRDX4 PUM1 RARS2 SREK1IP1 TAF4 TCF12 TJP1 VPS11 WDR3 WDR55 ZDHHC17

Column: 41598_2023_30892_MOESM3_ESM.xlsx-GSE5281-Unnamed_474
Caption: infection (Fig. 1a and Supplementary 1). Pathway Analysis of upregulated genes showed AGE-RAGE and p5**3**  Supplementary Information 3
Genes (32): ABHD2 ANKRD49 APC CCDC47 CCSER2 CDC123 CEP72 CKLF CLSTN2 HNRNPK IFT38 KAT2B KBTBD6 KLF4 LUC7L2 MRPL15 MTMR2 NTHL1 PAAF1 POLR2I RAB1A RAB24 RHOA RPL36AL RPS28 SCAMP5 SELENOO SNRNP48 TENT2 TMEM208 TPP2 UBTD2

Column: 41598_2023_30892_MOESM3_ESM.xlsx-GSE5281-Unnamed_475
Caption: infection (Fig. 1a and Supplementary 1). Pathway Analysis of upregulated genes showed AGE-RAGE and p5**3**  Supplementary Information 3
Genes (33): AAAS AFTPH AMD1 ANKRD11 BLOC1S1 BRWD1 CNDP2 DNAJB9 ENOX2 FAM219A HNRNPD IL17RA LPIN2 MAGED2 MBTPS2 MCMBP MEAF6 NIPAL3 NR6A1 NSDHL OXR1 PSAT1 RFC3 RNMT RPP14 RPS27 RPS7 SEC11A STOML2 TBL1X TPP1 TUSC3 VPS45

Column: 41598_2023_30892_MOESM3_ESM.xlsx-GSE5281-Unnamed_476
Caption: infection (Fig. 1a and Supplementary 1). Pathway Analysis of upregulated genes showed AGE-RAGE and p5**3**  Supplementary Information 3
Genes (33): ABLIM2 ADSL AK2 ALDOA ATP5MF-PTCD1 CCDC28A CDH8 COPS8 EMC8 HNRNPC ISCA2 KAT7 MARCKS MBTPS2 NGDN NUP42 NUP88 OAZ1 POLDIP3 POLR2K RAN RBBP6 RPS21 SCRN3 SELENOT SLC5A3 TRAF1 TTC14 TUBB2A USP2 VPS11 VPS41 WDR24

Column: 41598_2023_30892_MOESM3_ESM.xlsx-GSE5281-Unnamed_477
Caption: infection (Fig. 1a and Supplementary 1). Pathway Analysis of upregulated genes showed AGE-RAGE and p5**3**  Supplementary Information 3
Genes (31): ADCK5 AEBP2 CD320 CEP57 DNTTIP1 ESF1 FAM168A FGFR3 FNIP1 GABARAP GUCD1 HDAC10 HELB HIRIP3 KLF6 METTL23 MICOS10 MPND PHF21A PLCG2 RAB5A RANBP2 RBM39 RFC1 RPL3 SEPHS2 SLC8A2 SPPL2A THOC5 VPS16 ZNF768

Column: 41598_2023_30892_MOESM3_ESM.xlsx-GSE5281-Unnamed_478
Caption: infection (Fig. 1a and Supplementary 1). Pathway Analysis of upregulated genes showed AGE-RAGE and p5**3**  Supplementary Information 3
Genes (30): AGFG2 AHCTF1 ATP6V0C BTG3 DCAF13 DNTTIP2 GPATCH11 GUCD1 KLF5 LAMP5 MAP3K11 MPHOSPH10 NUCKS1 PAIP2B PDP1 PNPO PPIL1 PPP1R7 PPP2R2A RAB29 RARA RPL32 RRM1 ST3GAL3 TNRC6B TRAF7 WBP2NL WIPI1 ZCCHC2 ZNF789

Column: 41598_2023_30892_MOESM3_ESM.xlsx-GSE5281-Unnamed_479
Caption: infection (Fig. 1a and Supplementary 1). Pathway Analysis of upregulated genes showed AGE-RAGE and p5**3**  Supplementary Information 3
Genes (31): AMZ2 APP AVPI1 BCL2L2 CAPZA2 DNAJC5 H2AC6 IDH3B IDH3G KAT6A KLF9 LRP11 LRRC37A3 LTO1 PDE6D PDK2 PLEKHO2 POLR2E PPARGC1B PPP2R1A RIMS2 RNASE4 RPL31 RPS21 SEC11C SETD5 ST3GAL5 TAF10 TMEM14A TSN WDTC1

Column: 41598_2023_30892_MOESM3_ESM.xlsx-GSE5281-Unnamed_480
Caption: infection (Fig. 1a and Supplementary 1). Pathway Analysis of upregulated genes showed AGE-RAGE and p5**3**  Supplementary Information 3
Genes (30): AAGAB ARL6IP6 B3GALNT2 BMPR1A BTG1 CLASP1 CTNNB1 DEDD DNAJC1 DNAJC9 EIF2B3 EXPH5 FAM131A FAM81A FTH1 MAP3K12 MLXIP PLK4 POLR3K RBBP9 RPAIN RPH3A RRP1 RSF1 SCAMP1 SLC20A1 SSR1 TKT VEZT WASHC3

Column: 41598_2023_30892_MOESM3_ESM.xlsx-GSE5281-Unnamed_481
Caption: infection (Fig. 1a and Supplementary 1). Pathway Analysis of upregulated genes showed AGE-RAGE and p5**3**  Supplementary Information 3
Genes (29): AHCTF1 ARPC5L AVEN B3GALNT2 BTF3 CDC50A CEP152 EIF2B1 EIF2B2 H2AC6 LMNA NRBF2 PHF20 PHIP RAD50 RALBP1 RBM42 RNF166 RTL6 SCAMP3 SPPL3 SRRM3 TFDP2 TNRC6B TRIP12 VIPR2 WDR1 YTHDF2 ZNF512

Column: 41598_2023_30892_MOESM3_ESM.xlsx-GSE5281-Unnamed_482
Caption: infection (Fig. 1a and Supplementary 1). Pathway Analysis of upregulated genes showed AGE-RAGE and p5**3**  Supplementary Information 3
Genes (31): ACYP1 ADPGK BBIP1 BET1 CDH2 COG2 COG8 CSNK1A1 CTDSP1 EIF4E2 EMC4 FRA10AC1 GAS7 HNRNPU IL11RA KDM5B MTMR2 PHF1 PITPNB PLCG1 PMM1 POLR3A SEC61G SETD1B SNRPF TAF7 TPRKB VIRMA WASF1 WFS1 ZNF184

Column: 41598_2023_30892_MOESM3_ESM.xlsx-GSE5281-Unnamed_483
Caption: infection (Fig. 1a and Supplementary 1). Pathway Analysis of upregulated genes showed AGE-RAGE and p5**3**  Supplementary Information 3
Genes (32): ACYP1 ALDH3A2 ASH2L CBLB CCDC47 EDEM1 ERCC5 FBXL17 GPATCH4 GRAMD1B HASPIN IFIT3 KATNAL1 KDM1B METTL8 MRPL21 OSBPL3 PARPBP PHC3 POLR1A RAB1A RREB1 SNRPC TANGO2 TNPO3 TPK1 TUBB3 VAPA YBX3 ZCCHC10 ZFC3H1 ZNF500

Column: 41598_2023_30892_MOESM3_ESM.xlsx-GSE5281-Unnamed_484
Caption: infection (Fig. 1a and Supplementary 1). Pathway Analysis of upregulated genes showed AGE-RAGE and p5**3**  Supplementary Information 3
Genes (31): ADSS2 AMD1 ATP1B1 BLTP3A CSNK1G1 CTDP1 EDNRB EIF1 EMC8 ENO1 HMOX2 HNRNPM HS6ST2 HSPE1 IRF2BPL MAU2 MTMR4 MTOR NDUFA10 NFAT5 OSBPL2 PAAF1 PMM2 POLR1B POLR3C R3HDM1 SALL3 SLC35F5 SMG8 WASHC5 XPO5

Column: 41598_2023_30892_MOESM3_ESM.xlsx-GSE5281-Unnamed_485
Caption: infection (Fig. 1a and Supplementary 1). Pathway Analysis of upregulated genes showed AGE-RAGE and p5**3**  Supplementary Information 3
Genes (32): AAAS ASXL2 BAX CEBPB COA6 CRYZL1 ELP3 EPRS1 FAM114A2 GLA H2BC5 HS6ST3 LMLN LSM4 MCM4 MFSD6 MRPL22 NETO2 NIPAL2 POLR3A RNMT RSF1 SEC11C SIK1 SLCO2B1 SMG5 TIMELESS TMED3 TOMM20 UFSP2 VPS16 ZNF559-ZNF177

Column: 41598_2023_30892_MOESM3_ESM.xlsx-GSE5281-Unnamed_486
Caption: infection (Fig. 1a and Supplementary 1). Pathway Analysis of upregulated genes showed AGE-RAGE and p5**3**  Supplementary Information 3
Genes (31): CCDC25 CCN1 COA5 DCUN1D4 DNAJC9 FANCF FTH1 GALNT10 GNPTG KDM6A LRRC37A3 MACROD1 MAML1 MATR3 MTMR6 NAPEPLD NFYB NIBAN2 NIPAL2 PCLAF PHF8 PPIL2 SETX SIK2 SMARCD2 SSBP1 VPS41 WDR12 WDR89 ZCCHC17 ZNF800

Column: 41598_2023_30892_MOESM3_ESM.xlsx-GSE5281-Unnamed_487
Caption: infection (Fig. 1a and Supplementary 1). Pathway Analysis of upregulated genes showed AGE-RAGE and p5**3**  Supplementary Information 3
Genes (30): AP1G1 ARF1 CCDC51 COIL COPS3 DCAF4 DNAJC8 EHD3 FAM162A GRB10 GUCD1 HIPK1 KIFAP3 KRR1 LUZP1 MRPL30 NLK OBSL1 PAXBP1 PRELID1 PSAT1 RALGPS1 RARS1 RBM6 RHEBL1 RNF139 RRP1 TARS1 TENT5A ZCCHC8

Column: 41598_2023_30892_MOESM3_ESM.xlsx-GSE5281-Unnamed_488
Caption: infection (Fig. 1a and Supplementary 1). Pathway Analysis of upregulated genes showed AGE-RAGE and p5**3**  Supplementary Information 3
Genes (31): ADSL ARFIP1 CNOT1 COTL1 CTNNB1 DCAF8 DCUN1D4 EIF5 EIPR1 FBXL18 HEXB HNRNPK HNRNPLL HSPH1 IDH3B LCORL MACROH2A1 MRPS18A MTG2 NSD1 PAPOLA PHB1 PHB2 SEC61G ST13 TCERG1 TMED4 WDR11 ZCCHC7 ZFP36L1 ZNF738

Column: 41598_2023_30892_MOESM3_ESM.xlsx-GSE5281-Unnamed_489
Caption: infection (Fig. 1a and Supplementary 1). Pathway Analysis of upregulated genes showed AGE-RAGE and p5**3**  Supplementary Information 3
Genes (31): BCKDK CNOT3 COPB2 CTH DCUN1D2 DPP8 EPRS1 GGPS1 H2AX HASPIN HDAC4 HEXA HMMR MPHOSPH8 NFATC3 NSL1 PSENEN PSMG3 RPL14 RPL6 SLC35B4 SMIM7 SOX9 TEAD1 TIAM2 TMEM38A TNR TOLLIP VTI1B WASHC3 ZNF33B

Column: 41598_2023_30892_MOESM3_ESM.xlsx-GSE5281-Unnamed_490
Caption: infection (Fig. 1a and Supplementary 1). Pathway Analysis of upregulated genes showed AGE-RAGE and p5**3**  Supplementary Information 3
Genes (30): ASXL1 AZI2 B3GALNT2 CEBPB CEMIP2 CHPF2 EEA1 EIF2B1 GCNT2 HECA HNRNPD MTHFR NF2 ORC3 PANK3 PPL PSD PSMG1 RAB20 RPL7 RRP15 SMIM8 SNRNP48 SOX6 TOMM6 UBC ZMAT2 ZNF326 ZNF33A ZNF800

Column: 41598_2023_30892_MOESM3_ESM.xlsx-GSE5281-Unnamed_491
Caption: infection (Fig. 1a and Supplementary 1). Pathway Analysis of upregulated genes showed AGE-RAGE and p5**3**  Supplementary Information 3
Genes (30): ANKRD54 ARF1 CCDC66 CISD2 CLSPN ERLIN2 FXR1 GLS GSAP HDAC2 HECTD1 LZTS2 MAP3K11 NACC1 NDUFA13 OSTM1 PARP3 PDE8A PPT1 RABEP1 RFC2 RPS6KL1 RRP9 STXBP5 TMED4 TMEM192 TNS3 TUBA1B VAPA VIRMA

Column: 41598_2023_30892_MOESM3_ESM.xlsx-GSE5281-Unnamed_492
Caption: infection (Fig. 1a and Supplementary 1). Pathway Analysis of upregulated genes showed AGE-RAGE and p5**3**  Supplementary Information 3
Genes (30): APPL1 BPGM BPTF CNST COA5 COL1A1 DNAJA3 EIF4G2 ELK4 EXOC8 GOLGA2 HNRNPC IZUMO4 MB21D2 MSTO1 NANOS1 NDUFA12 NFIA PDHB PDHX POLR3K PRRC2C RASA1 SC5D SCAI STRADA TTLL11 UBR5 ZNF251 ZNHIT1

Column: 41598_2023_30892_MOESM3_ESM.xlsx-GSE5281-Unnamed_493
Caption: infection (Fig. 1a and Supplementary 1). Pathway Analysis of upregulated genes showed AGE-RAGE and p5**3**  Supplementary Information 3
Genes (30): ACBD6 ATP1A1 DNAAF10 DNAJC7 DVL2 FAM220A FARSA GSE1 HELQ IL1R1 JKAMP KDM2A MCM7 MSTO1 NR1D2 NSUN5 PABIR1 RFC3 RPLP0 RPS6KA5 SIK2 SLC17A7 SPPL2B STK32C STRADA STRADB TNRC6B VPS41 VPS54 ZRANB3

Column: 41598_2023_30892_MOESM3_ESM.xlsx-GSE5281-Unnamed_494
Caption: infection (Fig. 1a and Supplementary 1). Pathway Analysis of upregulated genes showed AGE-RAGE and p5**3**  Supplementary Information 3
Genes (30): AKIRIN2 ARF3 ASCC2 CBX5 CDADC1 CDKN2D CEP57 HEXA KAT5 LMO4 MANF NAMPT NIPA1 NR1D1 NR2C1 NSA2 PLAAT1 POLR1B PTTG1 RAB24 RNF13 SLC35H1 SLC39A3 STXBP5 TMEM39A UQCC3 VEZT VPS45 WDR90 ZDHHC17

Column: 41598_2023_30892_MOESM3_ESM.xlsx-GSE5281-Unnamed_495
Caption: infection (Fig. 1a and Supplementary 1). Pathway Analysis of upregulated genes showed AGE-RAGE and p5**3**  Supplementary Information 3
Genes (30): ACSL4 AMD1 ARF4 CGN CHCHD7 CREB3L2 DMTN DNAJB9 EARS2 EIF2B4 EIPR1 EMP2 GNA13 HMGCS1 ISCA2 KAT7 KCTD7 MLF2 MMACHC NONO PCDHAC1 PIGV SEC11A SETD4 TNRC18 TPX2 TUBB2A ZDHHC16 ZFPM2 ZNF337

Column: 41598_2023_30892_MOESM3_ESM.xlsx-GSE5281-Unnamed_496
Caption: infection (Fig. 1a and Supplementary 1). Pathway Analysis of upregulated genes showed AGE-RAGE and p5**3**  Supplementary Information 3
Genes (30): ANP32E ARF1 ATP6V0A1 BET1 BICRA CHTOP CMBL COQ6 H2AC6 IFNAR2 ITFG2 LUC7L MACF1 MAPK9 MTF2 NIPA2 NUP214 PHC3 POLR2I PTBP1 RFC1 RIOK3 SETD5 SLC35A5 TBCD TBL1XR1 TCERG1 TUBA1C UGGT1 ZNF333

Column: 41598_2023_30892_MOESM3_ESM.xlsx-GSE5281-Unnamed_497
Caption: infection (Fig. 1a and Supplementary 1). Pathway Analysis of upregulated genes showed AGE-RAGE and p5**3**  Supplementary Information 3
Genes (29): ADSS2 AP1G1 CHMP4B CHSY1 CREBRF DDX18 DNAJC12 DOP1A DYNLL1 EDRF1 EIF2B3 IL10RA INTS14 NFX1 NSL1 PANK2 PANK4 PDIA3 PIP4K2B PRORP RFC2 RNGTT SELENOO SEPHS2 TBCEL TLE3 VASP WDR48 ZNF331

Column: 41598_2023_30892_MOESM3_ESM.xlsx-GSE5281-Unnamed_498
Caption: infection (Fig. 1a and Supplementary 1). Pathway Analysis of upregulated genes showed AGE-RAGE and p5**3**  Supplementary Information 3
Genes (28): AFG3L2 BTG1 DAP3 DLD DUS4L EDF1 EXOC5 GSR HSPA2 LMBR1 LMO4 MAOA MCCC2 MECR NFS1 NFX1 OXNAD1 POLR2L PPP2R3C PRDX6 PXMP4 RPLP0 RPRD2 SNRNP70 SUPT16H TOP2A TOR1A VEZT

Column: 41598_2023_30892_MOESM3_ESM.xlsx-GSE5281-Unnamed_499
Caption: infection (Fig. 1a and Supplementary 1). Pathway Analysis of upregulated genes showed AGE-RAGE and p5**3**  Supplementary Information 3
Genes (30): ACOT7 APLP2 ARF6 ATP6V0E1 BRWD1 CNOT4 DAZAP2 ECSIT EIF2S2 ENTR1 GATC GTF2B HNRNPH3 HNRNPL JUNB MLXIP PLEKHG2 PML PXK PYCR1 SAP30L SETD3 SLC35B4 TIAM1 TMTC3 TUBA1B USP7 VPS53 WIPI1 ZMYND8

Column: 41598_2023_30892_MOESM3_ESM.xlsx-GSE5281-Unnamed_500
Caption: infection (Fig. 1a and Supplementary 1). Pathway Analysis of upregulated genes showed AGE-RAGE and p5**3**  Supplementary Information 3
Genes (31): AIDA ASXL1 CDK7 DIAPH1 DNAAF2 ELP2 FAM120A GART HAUS5 HMGCS1 HNRNPM IER2 MGME1 MRPL40 NIPSNAP2 NOL7 PANK3 PDIA6 PLPBP POLR2C PQBP1 SEMA6A SLC35B1 SLC35H1 TMTC2 TRAM1 UNG WASHC4 XRN2 ZFP36L2 ZSCAN2

Column: 41598_2023_30892_MOESM3_ESM.xlsx-GSE5281-Unnamed_501
Caption: infection (Fig. 1a and Supplementary 1). Pathway Analysis of upregulated genes showed AGE-RAGE and p5**3**  Supplementary Information 3
Genes (31): BPGM CBLB CDC123 CHM CHMP2A CHPF2 DAP3 DDX11 DDX17 FASTK GDE1 GDPD1 GNPTG HIP1 HMGN5 KDM4B KLF7 MCCC1 NOL9 PPIL1 RAB24 SEMA6D SYNJ1 TLN2 TUBA1B TUBB4B TWF1 UNK VASN ZCCHC2 ZFP36L1

Column: 41598_2023_30892_MOESM3_ESM.xlsx-GSE5281-Unnamed_502
Caption: infection (Fig. 1a and Supplementary 1). Pathway Analysis of upregulated genes showed AGE-RAGE and p5**3**  Supplementary Information 3
Genes (30): CHAC2 CLASRP COPE COPS2 DNAJB9 DRC8 EPM2AIP1 FUBP3 HAUS2 HIPK1 IDH3G IPMK LAMP1 MRPS18C NOL7 NUP214 PMS1 PNN POLR3B PPP2CA RPL22 RPLP2 SECISBP2L SGMS1 SLC22A3 SMG9 TMEM123 TRIP6 TXN WEE1

Column: 41598_2023_30892_MOESM3_ESM.xlsx-GSE5281-Unnamed_503
Caption: infection (Fig. 1a and Supplementary 1). Pathway Analysis of upregulated genes showed AGE-RAGE and p5**3**  Supplementary Information 3
Genes (29): ACBD3 ASH2L ASXL2 BTF3L4 CCSER2 CDK1 CDK2AP1 DYRK1A ELAC2 GPSM2 HNRNPD KAT7 KRR1 MAN2A2 MAOA NOA1 PTS PURA RPS6KA5 RRAGC SCFD2 SH3BGRL3 SLC16A1 SLC39A9 TIMM9 TMEM158 VPS18 WDR74 ZMYM2

Column: 41598_2023_30892_MOESM3_ESM.xlsx-GSE5281-Unnamed_504
Caption: infection (Fig. 1a and Supplementary 1). Pathway Analysis of upregulated genes showed AGE-RAGE and p5**3**  Supplementary Information 3
Genes (29): ANKRD13D APPL1 ATP13A2 BTRC CFL1 CSAD CTDSPL2 DBI EMC1 FLAD1 GK IARS1 KLF9 LANCL2 MECR NCKAP5L PPP2CA PPT1 RPS21 SEC11A TSHZ2 UBC USO1 VPS8 VRK1 WDR75 ZFP36L2 ZFP91 ZMYM5

Column: 41598_2023_30892_MOESM3_ESM.xlsx-GSE5281-Unnamed_505
Caption: infection (Fig. 1a and Supplementary 1). Pathway Analysis of upregulated genes showed AGE-RAGE and p5**3**  Supplementary Information 3
Genes (30): ARG2 ATP5MC2 CAVIN3 EMC2 GPBP1L1 HBP1 HRAS KCNAB2 LPIN1 MCM4 MESD POLR2K POLR3A PPP2R1A RAB3D RBM3 SLC44A2 SMAD2 SMG8 SNRNP48 SOX12 SRRM2 STAT1 SYPL2 TMTC2 WDR24 WRAP53 WSB1 XRN2 ZFP36L1

Column: 41598_2023_30892_MOESM3_ESM.xlsx-GSE5281-Unnamed_506
Caption: infection (Fig. 1a and Supplementary 1). Pathway Analysis of upregulated genes showed AGE-RAGE and p5**3**  Supplementary Information 3
Genes (29): AFG1L APOLD1 ARHGAP21 BPGM BZW1 CBR4 CPEB4 CPSF6 DBP DNAAF2 DNAJC9 EMC4 FAM43A GTPBP4 IFRD2 IRF2BPL MCM7 OFD1 PAXBP1 POLR3B PPIL3 RALGPS1 RIPK2 RPL36AL SLC35A2 SMG5 TEX261 VRK3 ZNF326

Column: 41598_2023_30892_MOESM3_ESM.xlsx-GSE5281-Unnamed_507
Caption: infection (Fig. 1a and Supplementary 1). Pathway Analysis of upregulated genes showed AGE-RAGE and p5**3**  Supplementary Information 3
Genes (28): ACTL6A ANKRD13A ATG12 ATG2B DBT DNAJA3 EMC7 FAM107B FARS2 GATAD2A GLTP KLK3 MAGEF1 MCM6 MCM8 METTL3 NIPAL3 PPIL1 PPP1R2 PPP2R5E PRMT1 SIK3 SMAD3 THOC5 TRAF7 TSEN54 UBC WDR74

Column: 41598_2023_30892_MOESM3_ESM.xlsx-GSE5281-Unnamed_508
Caption: infection (Fig. 1a and Supplementary 1). Pathway Analysis of upregulated genes showed AGE-RAGE and p5**3**  Supplementary Information 3
Genes (31): ADPGK ASPSCR1 BOLA1 CEP57 CMAS DDX10 EMC8 EP400 FAM216A GLOD4 HDAC4 ITFG2 KAT7 MOB3C NSUN5 PHF8 PKM POLG PPIL2 PTGES3 RARS2 RBM5 RETREG2 RPL24 RPS15A SIRT5 SLC35E3 SPPL3 TTLL11 TTLL7 VPS8

Column: 41598_2023_30892_MOESM3_ESM.xlsx-GSE5281-Unnamed_509
Caption: infection (Fig. 1a and Supplementary 1). Pathway Analysis of upregulated genes showed AGE-RAGE and p5**3**  Supplementary Information 3
Genes (31): ANKRD40 ASPH ATP6V0D1 BICRA COIL DNAJA2 DYNLL1 EMC9 KATNAL1 LAMP1 LSM11 MAP6 MICOS10 PDZD8 PHF20 RAB1A RAB2A RBM6 RIPK2 RPL29 SEPHS2 SERBP1 SLC35A3 SOX12 TDRD3 TRAF3IP3 UBL3 USP46 VASN WDR3 XPO7

Column: 41598_2023_30892_MOESM3_ESM.xlsx-GSE5281-Unnamed_510
Caption: infection (Fig. 1a and Supplementary 1). Pathway Analysis of upregulated genes showed AGE-RAGE and p5**3**  Supplementary Information 3
Genes (30): AMD1 ARL6IP1 AZIN1 CCDC57 CCNT1 CPLANE2 CUTA DMAC2 FCGRT GTPBP1 HEXD JARID2 KDM6B MPRIP MTFR1 NIPA2 PLEKHH3 POLR3G PPP1R8 PRPF18 RAB2B SETD6 SMURF2 STAMBP STPG1 TRPM7 UBA52 UBXN4 ZW10 ZWINT

Column: 41598_2023_30892_MOESM3_ESM.xlsx-GSE5281-Unnamed_511
Caption: infection (Fig. 1a and Supplementary 1). Pathway Analysis of upregulated genes showed AGE-RAGE and p5**3**  Supplementary Information 3
Genes (30): ANAPC13 ARF6 BBS12 CLTC CRYZL1 DRG2 EIPR1 ERG GADD45G H2AX KRR1 LCORL MED6 MEF2A MLH3 NAGPA NFYB NR4A2 PDK2 PTGR2 RALGPS2 RPS15 RRP15 SLC39A9 STXBP6 TBCEL UBE2D4 UQCC1 USP1 USP8

Column: 41598_2023_30892_MOESM3_ESM.xlsx-GSE5281-Unnamed_512
Caption: infection (Fig. 1a and Supplementary 1). Pathway Analysis of upregulated genes showed AGE-RAGE and p5**3**  Supplementary Information 3
Genes (29): AFG1L ATG16L2 CAPZA2 EXOC7 GRB10 GTPBP4 HDAC4 HES6 IZUMO4 KLHDC8A LSS MAD1L1 MAP4 MZT2A NFYC NUP205 POLR3H PPP2R5C RPUSD3 SART1 SMAD5 SUPT16H TANGO2 TPRKB UBE2D2 UQCC5 WASHC4 ZNF346 ZNF609

Column: 41598_2023_30892_MOESM3_ESM.xlsx-GSE5281-Unnamed_513
Caption: infection (Fig. 1a and Supplementary 1). Pathway Analysis of upregulated genes showed AGE-RAGE and p5**3**  Supplementary Information 3
Genes (29): ARAP1 ARGLU1 ASH1L ATG12 CAPRIN1 CHM CORO7 CSE1L EIF5A2 FBXL18 GTF2A2 HARBI1 LMF2 LZTS2 MLH1 MPND PAIP2 PIGB RBL2 RPS19 RTN4R SEH1L SNRNP48 STYXL1 TDRD3 TINF2 TYW5 VPS72 WDPCP

Column: 41598_2023_30892_MOESM3_ESM.xlsx-GSE5281-Unnamed_514
Caption: infection (Fig. 1a and Supplementary 1). Pathway Analysis of upregulated genes showed AGE-RAGE and p5**3**  Supplementary Information 3
Genes (30): ANAPC16 ANKRD13A AZIN1 BIN3 BRWD1 BTRC CLTA COPG1 DDX19A DRC11 EIF2B1 FBXL15 HLA-E MRPL53 MYL12A PLEKHH2 POLR2B POLR3K RBL1 SIM2 SLC35G2 SPCS2 SRPK2 SUCLG1 TERF1 TOMM40 UNK VRK3 YTHDF2 ZNF281

Column: 41598_2023_30892_MOESM3_ESM.xlsx-GSE5281-Unnamed_515
Caption: infection (Fig. 1a and Supplementary 1). Pathway Analysis of upregulated genes showed AGE-RAGE and p5**3**  Supplementary Information 3
Genes (27): B2M CUTC FCHSD2 IL10RA LRP10 MAP1A MAVS MEN1 METTL15 MPHOSPH6 MRPL51 MTOR PARM1 PMS1 PRKDC PTDSS1 RAB28 RABGAP1L RNF34 TCERG1 THOC5 THRAP3 TTLL11 UBE2D3 ZDHHC17 ZDHHC24 ZFYVE21

Column: 41598_2023_30892_MOESM3_ESM.xlsx-GSE5281-Unnamed_516
Caption: infection (Fig. 1a and Supplementary 1). Pathway Analysis of upregulated genes showed AGE-RAGE and p5**3**  Supplementary Information 3
Genes (31): ABHD4 ACBD3 AP3M2 ASXL1 AURKAIP1 CAPRIN2 CDS2 CISD1 COG8 DICER1 GATC ILF3 NDUFA11 NUP42 PARVA POLR2K PRDM15 RBL1 RFC5 RFK RPL24 SLC16A1 SMCHD1 SUCLG2 TERF2 TLE4 TMEM9 VAMP1 VPS8 ZDHHC14 ZNF7

Column: 41598_2023_30892_MOESM3_ESM.xlsx-GSE5281-Unnamed_517
Caption: infection (Fig. 1a and Supplementary 1). Pathway Analysis of upregulated genes showed AGE-RAGE and p5**3**  Supplementary Information 3
Genes (29): ANXA6 CCDC34 CISD2 COPZ1 DNAJA1 EID1 ELP3 FAM114A2 FRA10AC1 GBE1 GRSF1 IFNAR2 MDH1 MEAK7 NDUFA12 NOLC1 NRXN2 OAS3 PI4KA PIGL SLC16A6 SLC35A2 SP110 TRPM7 VAV2 VPS53 ZNF317 ZNF830 ZWINT
